Paper: PMC8467249
Gene lists read by software from the paper's tables and supplementary files (Rummagene). Names were converted to human gene symbols, whatever the organism studied; row order is not kept.

Column: cancers-13-04661.nxml--Receptor
Genes (7): AR GHSR GIPR GLP1R IGF1R INSR LEPR
